Source: Rummagene, which extracts columns of genes from supplementary tables. Genes are given as human symbols even where the study used another organism, and not in the table's order.

Genes (12): ATAD2 CACNB2 CENPA DAPK1 DLGAP5 GAS1 HOOK1 MSH6 NEMP1 PPP1R1A PTGER3 TOP2A
Column: cancers-15-04911.nxml--Gene_Symbol
Caption: EWS signatures upon treatment with the validated drugs. We identified the top 15 genes (**Table 1**)  List of top 15 genes identified as essential for EWS tumor progressionKIF15CENPATOP2APPP1R1AHOOK1AURKAPTGER3GAS1TMEM194ADAPK1ATAD2CACNB2DLGAP5TPX2MSH6

Paper: PMC10605681
